Paper: PMC10918664
Gene lists read by software from the paper's tables and supplementary files (Rummagene). Names were converted to human gene symbols, whatever the organism studied; row order is not kept.

Column: ao3c09335_si_001.pdf-0-Page
Genes (9): RPS27 RPS26 RPS16 RPS23 RPS25 RPS24 RPS21 RPS19 RPS17
